Paper: PMC11638666
Source: Rummagene, which extracts columns of genes from supplementary tables. Genes are given as human symbols even where the study used another organism, and not in the table's order.

Column: PATH-265-99-s002.xlsx-Table_S1-Unnamed_1
Genes (30): CD3D CD3E CD3G CD4 CD8A CD8B DNMT1 DNMT3A DNMT3B IL12A IL12B IL15 IL18 IL1B IL2 IL21 IL23A IL6 MLH1 RB1 TBC1D10B TBP TET1 TET2 TET3 TFRC TLK2 TMUB2 TNF UBB

Column: PATH-265-99-s002.xlsx-Table_S1-Unnamed_6
Genes (33): CD3D CD3E CD3G CD4 CD8A CD8B DNMT1 DNMT3A DNMT3B IFNA1 IFNB1 IFNG IL12A IL12B IL15 IL18 IL1B IL2 IL21 IL23A IL6 MLH1 RB1 TBC1D10B TBP TET1 TET2 TET3 TFRC TLK2 TMUB2 TNF UBB
